Paper: PMC7384887
Gene lists read by software from the paper's tables and supplementary files (Rummagene). Names were converted to human gene symbols, whatever the organism studied; row order is not kept.

Column: v1.xml-Table-Gene_symbol
Genes (14): BMP1, COL1A1, COL1A2, CREB3L1, CRTAP, FKBP10, IFITM5, PLOD2, PPIB, SERPINF1, SERPINH1, SP7, TMEM38B, WNT1
